Source: Rummagene, which extracts columns of genes from supplementary tables. Genes are given as human symbols even where the study used another organism, and not in the table's order.

Genes (6): COL1A1 TAGLN GAPDH MMP2 VIM ELN
Column: IRNF_A_2611610_SM1772.docx-1-Gene_designation

Genes (12): RUNX2 TAGLN PTK2 VCL COL1A1 ACTB SRSF5 MMP2 VIM MYH11 ELN ITGB1
Column: IRNF_A_2611610_SM1772.docx-2-Antibody

Paper: PMC12833886
